Paper: PMC8435649
Gene lists read by software from the paper's tables and supplementary files (Rummagene). Names were converted to human gene symbols, whatever the organism studied; row order is not kept.

Column: jkns-2021-0003.nxml--Cytokine
Caption: of MSC, Wnt3a-MSC and 1.7 Wnt3a-MSC groups released different profiles of other neurotrophic factors (**Table 1**)  The ratio of detected cytokines in the conditioned media of each groupBDNFBeta-FGFBeta-NGFEGFFGF-4FGF-7GDNFNT-3NT-4VEGF
Genes (9): EGF, GDNF, FGF4, NGF, BDNF, VEGFA, NTF3, NTF4, FGF7
